Source: Rummagene, which extracts columns of genes from supplementary tables. Genes are given as human symbols even where the study used another organism, and not in the table's order.

Genes (17): IFIH1 CCL21 PTPN22 TNFAIP3 TYK2 SIRPG SH2B3 CTSH DNASE1L3 INS-IGF2 RNLS ANKRD55 IL10 IL2RA BACH2 UBASH3A C1QTNF6
Column: v1.xml-Table_1-Markergene_s

Paper: PMC6364548
